Paper: PMC11443124
Source: Rummagene, which extracts columns of genes from supplementary tables. Genes are given as human symbols even where the study used another organism, and not in the table's order.

Column: 41537_2024_510_MOESM1_ESM.docx-0-Protein_name
Genes (236): ABCG2, ADAM10, ADGRG1, ADIPOQ, AIF1, ALCAM, ALDH1A1, AMIGO1, AMIGO2, ANPEP, ANXA1, AXL, BCAM, BOC, C9, CADM3, CADM4, CAV1, CCR2, CCR4, CCR6, CD14, CD151, CD163, CD19, CD1C, CD22, CD24, CD27, CD274, CD28, CD33, CD36, CD38, CD3E, CD4, CD40, CD44, CD5, CD63, CD68, CD80, CD81, CD86, CD8A, CD9, CDH1, CDH11, CDH12, CDH13, CDH17, CDH2, CDH3, CDH4, CDH5, CDH6, CDHR5, CEACAM1, CEACAM3, CEACAM4, CEACAM5, CEACAM6, CEACAM7, CEACAM8, CLDN1, CLDN10, CLDN11, CLDN12, CLDN17, CLDN19, CLDN3, CLDN4, CLDN6, CLDN8, CLEC4C, CLEC5A, CLEC9A, CLMP, CLSTN1, CPM, CR1, CR2, CSF3R, CSPG4, CTLA4, CUBN, CXADR, CXCL16, CXCL8, CXCR2, CXCR4, DPP4, DSC1, DSC2, DSC3, DSCAM, DSCAML1, DSG2, DSG3, DSG4, EFNB2, EGFR, ENG, EPCAM, EPHA2, ESAM, F11R, FAS, FCGR1A, FN1, FOLH1, GPA33, GPC1, GSN, HAVCR1, HAVCR2, HEPACAM, HLA-DRA, ICAM1, ICAM2, ICAM3, ICAM4, ICOS, IGF2, IL1RAPL1, IL2RA, IL2RB, IL3RA, IL6, IL7R, ILK, ITGA1, ITGA11, ITGA2, ITGA2B, ITGA4, ITGA5, ITGA6, ITGA8, ITGA9, ITGAL, ITGAM, ITGAV, ITGAX, ITGB1, ITGB2, ITGB3, ITGB4, ITGB5, ITGB6, ITGB7, ITGB8, JAM2, JAML, KIT, KLRD1, L1CAM, LAG3, LAMP1, LAMP2, LGALS9, LGR5, LRP2, LYN, MADCAM1, MCAM, MICA, MICB, MMP9, MPO, MRC1, MUC1, MUC16, MUC19, MUC4, NCAM1, NCR1, NECTIN1, NECTIN2, NECTIN3, NECTIN4, NES, NFASC, NGFR, NLGN1, NPHS1, NT5E, NTRK3, PCDH1, PCDH17, PCDH19, PCDH8, PCDHA1, PCDHGC3, PDCD1, PDPN, PECAM1, PLAU, PLAUR, PLXNB1, PROM1, PTPRC, RETN, SDC1, SIGLEC1, SIGLEC10, SIGLEC11, SIGLEC14, SIGLEC5, SIGLEC6, SIGLEC7, SIGLEC9, SIRPA, SLC12A1, SLC12A3, SLC34A1, SLC5A12, SLC5A2, TACSTD2, TENM1, TENM2, TENM4, THBD, THY1, TICAM2, TIMP2, TMEM119, TMEM204, TNFRSF9, TPBG, ULBP1, ULBP2, ULBP3, VCAM1, VEGFA, XCR1

Column: 41537_2024_510_MOESM1_ESM.docx-2-Protein
Genes (47): ACE2, ANPEP, AQP2, CADM4, CAV1, CD19, CD274, CD4, CD5, CDH5, CDH6, CEACAM7, CEACAM8, CLDN12, CLDN6, CLEC5A, CLEC9A, CR1, CSPG4, CXCL16, DSG2, FN1, HEPACAM, HLA-A, ICOS, IGF2, ITGA1, ITGA6, ITGB1, ITGB2, ITGB3, KIT, KLRK1, NCAM1, NLGN1, NT5E, PECAM1, PLXNB1, PROM1, PTPRC, SIGLEC5, SIGLEC9, SLC5A2, TACSTD2, TMEM119, ULBP3, VEGFA

Column: 41537_2024_510_MOESM1_ESM.docx-3-Protein
Genes (17): AIF1, CD33, CD36, CD40, CD81, DSC1, EGFR, ESAM, ICAM3, ITGB3, ITGB4, LAG3, MUC1, NES, SIGLEC1, SIGLEC9, TENM2

Column: 41537_2024_510_MOESM1_ESM.docx-5-
Genes (10): CD33, CD36, CD40, CD5, EGFR, FN1, ITGA6, ITGB3, PECAM1, TENM2

Column: 41537_2024_510_MOESM2_ESM.csv--Unnamed_0; 41537_2024_510_MOESM3_ESM.csv--Unnamed_0
Genes (253): ABCG2, ACE2, ADAM10, ADGRG1, ADIPOQ, AIF1, ALDH1A1, AMIGO1, AMIGO2, ANPEP, ANXA1, APOE, AQP1, AQP2, AXL, BCAM, BOC, C9, CADM3, CADM4, CAV1, CCR2, CCR4, CCR6, CD14, CD151, CD163, CD19, CD1C, CD22, CD24, CD27, CD274, CD28, CD33, CD36, CD38, CD3E, CD4, CD40, CD44, CD5, CD63, CD68, CD80, CD81, CD86, CD8A, CD9, CDCP1, CDH1, CDH11, CDH12, CDH13, CDH15, CDH17, CDH2, CDH3, CDH4, CDH5, CDH6, CDHR5, CDON, CEACAM1, CEACAM3, CEACAM4, CEACAM5, CEACAM6, CEACAM7, CEACAM8, CLDN1, CLDN10, CLDN11, CLDN12, CLDN17, CLDN19, CLDN3, CLDN4, CLDN6, CLDN8, CLEC1B, CLEC2A, CLEC4C, CLEC5A, CLEC9A, CLMP, CLSTN1, CPM, CR1, CR2, CSF3R, CSPG4, CTLA4, CUBN, CXADR, CXCL16, CXCL8, CXCR2, CXCR4, DPP4, DSC1, DSC2, DSC3, DSCAM, DSG1, DSG2, DSG3, DSG4, EFNB2, EGFR, EMCN, ENG, EPCAM, EPHA2, ERBB2, ESAM, F11R, FAS, FCGR1A, FN1, FOLH1, GPA33, GPC1, GSN, HAVCR1, HAVCR2, HEPACAM, HLA-A, HLA-DRA, ICAM1, ICAM2, ICAM3, ICAM4, ICOS, IGF2, IL1RAPL1, IL2RA, IL2RB, IL3RA, IL6, IL7R, ILK, ITGA1, ITGA11, ITGA2, ITGA2B, ITGA3, ITGA4, ITGA5, ITGA6, ITGA8, ITGA9, ITGAL, ITGAM, ITGAV, ITGAX, ITGB1, ITGB2, ITGB3, ITGB4, ITGB5, ITGB6, ITGB7, ITGB8, JAM2, JAM3, JAML, KIT, KLRD1, KLRK1, L1CAM, LAG3, LAMP1, LAMP2, LGALS9, LGR5, LRP2, LYN, MADCAM1, MCAM, MICA, MICB, MMP9, MPO, MRC1, MUC1, MUC16, MUC19, MUC4, NCAM1, NCR1, NECTIN1, NECTIN3, NECTIN4, NES, NFASC, NGFR, NLGN1, NPHS1, NT5E, NTRK3, PCDH1, PCDH15, PCDH17, PCDH19, PCDH8, PCDHA1, PCDHGC3, PDCD1, PDPN, PECAM1, PLAU, PLAUR, PLXNB1, PROM1, PTPRC, PTPRJ, RETN, SDC1, SELE, SELL, SIGLEC1, SIGLEC10, SIGLEC11, SIGLEC14, SIGLEC5, SIGLEC6, SIGLEC7, SIGLEC8, SIGLEC9, SIRPA, SLC12A1, SLC12A3, SLC34A1, SLC5A12, SLC5A2, TACSTD2, TENM1, TENM2, TENM4, THBD, TICAM2, TIMP2, TMEM119, TMEM204, TNFRSF9, TPBG, ULBP1, ULBP2, ULBP3, VCAM1, VEGFA, XCR1
